Paper: PMC5745981
Gene lists read by software from the paper's tables and supplementary files (Rummagene). Names were converted to human gene symbols, whatever the organism studied; row order is not kept.

Column: 40168_2017_390_MOESM9_ESM.docx-0-2
Caption: proteome. This second analysis detected 1045 different proteins with a confidence score higher than **9**  List of differentially expressed proteins (P < 0.05, one-way ANOVA). Data on protein expression are mean ± SEM of 6 fish fed the experimental diets. Different superscript letters in each row indicate significant differences among experimental groups. The number of the contig in the Sea Bream Database (http://nutrigroup-iats.org/seabreamdb) is indicated. (DOCX 63 kb)
Genes (55): ACE, ACE2, ADA, AIFM3, ALDH8A1, AMACR, APOB, ASPA, BDH2, BLMH, C3, CALM1, CALR, CAP1, CAPZA2, CAPZB, CAT, CDH23, CDHR2, CEL, CELA1, CELA3B, CFB, CMBL, CTNND1, CTRB1, CTRB2, CTRC, CTRL, DDT, DNASE1, DNPEP, DPP4, EIF3M, ENPP3, ENPP6, FBP1, FGB, FLNA, GALM, GGACT, GOT2, GSN, IFI30, MAMDC4, NT5M, PRSS2, PSMC6, PTS, RPL27A, RPLP1, RPLP2, RPS17, RPS4X, UPB1

Column: 40168_2017_390_MOESM9_ESM.docx-1-Unnamed_2
Genes (57): ACOX3, ALDH1A2, ARHGDIA, FCGBP, FKBP4, GAMT, GAPDH, GLO1, GPX2, GSTK1, GSTM3, H1-0, HARS2, HCFC1, HDAC9, HPRT1, HYAL1, IPO7, ITIH3, IVD, KRT19, LCP1, LCT, LDHA, LXN, MEP1A, MEP1B, MUC13, NCCRP1, NEU1, NPC1L1, PEBP1, PLBD1, PLBD2, PRSS1, PRSS2, PSMB2, PSMB9, PTER, RBKS, REPS1, RGN, SERPINB1, SOD1, SORD, SUSD2, TALDO1, TOLLIP, TREH, TTC38, UBE2D2, UFD1, UGT1A9, VIL1, WDR1, XPNPEP2, ZAN
